Source: Rummagene, which extracts columns of genes from supplementary tables. Genes are given as human symbols even where the study used another organism, and not in the table's order.

Genes (2251): AASDHPPT, ABCA3, ABCC5, ABCC8, ABHD12, ABHD14B, ABHD17A, ABHD2, ABI1, ABI2, ABL2, ABR, ACADVL, ACAP3, ACAT1, ACHE, ACIN1, ACLY, ACOT7, ACP5, ACSL1, ACSS1, ACTB, ACTC1, ACTN1, ACTR10, ACTR1A, ACTR1B, ACVR1B, ACVR2A, ADA2, ADAM10, ADAM11, ADAM12, ADAMTS1, ADARB1, ADCY1, ADCY6, ADD2, ADD3, ADGRA2, ADGRG1, ADGRG6, ADGRL1, ADGRV1, ADI1, ADIPOR1, AEBP1, AFAP1, AFAP1L2, AFDN, AGAP1, AGAP3, AGO1, AGTPBP1, AHCYL2, AHI1, AHNAK, AHNAK2, AHR, AIF1L, AJUBA, AKAP1, AKAP12, AKAP9, AKR7A2, AKT1, ALCAM, ALDH18A1, ALDH1A1, ALDH1A3, ALDH9A1, AMER2, AMOTL2, AMPH, ANAPC16, ANK1, ANK2, ANK3, ANKRD12, ANKRD13B, ANKRD50, ANO8, ANP32E, ANXA11, ANXA2, ANXA5, ANXA6, ANXA7, AOPEP, AP1G2, AP1S2, AP2A2, APBA1, APBA2, APC, APC2, APCDD1, APLP1, APLP2, APOD, APOE, APP, APPL2, ARC, ARFGAP3, ARFGEF3, ARFIP2, ARG2, ARHGAP21, ARHGAP23, ARHGAP31, ARHGAP32, ARHGAP33, ARHGDIA, ARHGEF12, ARHGEF2, ARHGEF26, ARHGEF28, ARHGEF40, ARID1A, ARID1B, ARID3A, ARID3B, ARID5B, ARK2C, ARL10, ARL4C, ARL8A, ARMC3, ARNT2, ARPC1A, ARPC1B, ARPC2, ARPC5, ARRB2, ARX, ASAH1, ASAP1, ASAP2, ASCL1, ASIC1, ASS1, ASTN1, ASXL3, ATAT1, ATCAY, ATF3, ATL1, ATOSB, ATP10A, ATP1A1, ATP1A2, ATP1A3, ATP1B1, ATP1B2, ATP2A2, ATP2A3, ATP2B1, ATP5MK, ATP6AP1, ATP6AP2, ATP6V0A1, ATP6V0B, ATP6V0D1, ATP6V0E1, ATP6V0E2, ATP6V1A, ATP6V1B1, ATP6V1B2, ATP6V1C2, ATP6V1F, ATP6V1G1, ATP7A, ATP9A, ATXN7L3, ATXN7L3B, AUTS2, B2M, B3GNT5, BACE1, BACE2, BACH2, BAIAP3, BAMBI, BASP1, BAZ2A, BAZ2B, BBS5, BCAM, BCAN, BCAR1, BCL11A, BCL11B, BCL2L1, BCL2L11, BCL2L2, BCL7A, BEST1, BEX1, BEX2, BGN, BICD1, BIVM, BLCAP, BMERB1, BMP1, BMP4, BMP7, BNC2, BOC, BRD3, BRI3, BRSK2, BRWD1, BSG, BTG2, BUB3, BZW2, C11orf96, C12orf75, C14orf132, C1QL1, C1QTNF5, C1orf122, C1orf198, C2CD5, CA11, CA14, CA2, CABIN1, CABLES1, CACNA1A, CACNA1H, CACNA2D2, CACNB3, CACNG4, CACNG7, CADM1, CADM3, CADM4, CADPS, CADPS2, CALD1, CALM1, CALM2, CALM3, CALR, CALU, CAMK1D, CAMK2B, CAMK2G, CAMK2N1, CAMSAP1, CAMTA1, CANX, CAPN1, CAPN11, CAPN6, CAPNS1, CAPS, CASK, CASP3, CAST, CAV1, CAVIN1, CBFA2T2, CBFA2T3, CBFB, CBLB, CBX4, CBX6, CC2D2A, CCDC14, CCDC184, CCDC28B, CCDC3, CCDC74A, CCDC80, CCDC88A, CCDC88B, CCL14, CCL2, CCN1, CCN2, CCNB1, CCNB2, CCND1, CCND2, CCNDBP1, CCNG1, CCNI, CCSER2, CD164, CD200, CD248, CD276, CD44, CD47, CD59, CD63, CD74, CD81, CD9, CD99, CDC20, CDC25B, CDC42EP3, CDC42EP4, CDCA7L, CDH1, CDH11, CDH12, CDH19, CDH3, CDH6, CDH7, CDK14, CDK18, CDK2, CDK2AP2, CDK5R1, CDK6, CDKN1A, CDKN1C, CDKN2D, CDO1, CDON, CDYL, CELF1, CELF2, CELF3, CELF4, CELF5, CELSR1, CELSR2, CEMIP2, CENPF, CENPV, CEP15, CEP170, CEP85L, CERK, CERS2, CERS4, CERS6, CETN2, CFAP126, CFAP144, CFAP20, CFAP276, CFAP90, CHAF1A, CHCHD10, CHCHD6, CHD3, CHD4, CHD7, CHGA, CHGB, CHKA, CHL1, CHLSN, CHMP2A, CHPF, CHPF2, CHRNA3, CHST8, CHSY1, CIAO2B, CIB2, CIMAP3, CITED2, CKAP4, CKB, CLASP1, CLASP2, CLCN3, CLCN7, CLDN1, CLDN3, CLDN4, CLDN5, CLDN7, CLIC1, CLIC6, CLIP1, CLIP3, CLPTM1L, CLSTN3, CLU, CMIP, CMTM3, CMTM8, CNDP2, CNIH2, CNN2, CNN3, CNP, CNPY2, CNTFR, CNTN1, CNTN2, CNTNAP2, COL14A1, COL16A1, COL18A1, COL1A1, COL1A2, COL27A1, COL2A1, COL3A1, COL4A1, COL4A2, COL4A5, COL4A6, COL5A1, COL5A2, COL6A1, COL6A2, COL6A3, COL8A2, COL9A1, COL9A2, COL9A3, COLEC12, COLGALT2, CORO1C, CORO2A, CORO2B, CORO7, COTL1, COX17, COX6C, COX7A2, COX7B, COX7C, COX8A, CP, CPAMD8, CPE, CPEB2, CPEB4, CPNE2, CRABP1, CRABP2, CRB1, CRB2, CREB3L1, CREB3L2, CREB5, CRIP2, CRISPLD1, CRMP1, CRTAP, CRYAB, CRYL1, CSNK1E, CSRNP1, CSRNP2, CSRNP3, CSRP1, CST3, CSTB, CTBP2, CTNNB1, CTNND1, CTNND2, CTPS2, CTSB, CTSD, CTSH, CTXN1, CUEDC2, CUTA, CUX2, CXADR, CXCL12, CXCL14, CXCL2, CXXC4, CYB561, CYB5R2, CYB5R3, CYFIP2, CYP1B1, CYP2E1, CYSTM1, CYTH3, DAAM1, DACH1, DACT1, DACT3, DAG1, DALRD3, DAPL1, DBH, DBI, DBN1, DBNDD1, DCAF5, DCAF7, DCLK1, DCN, DCT, DCTN1, DCTN3, DCX, DDAH1, DDC, DDIT3, DDR1, DDR2, DDX5, DEK, DEPP1, DHCR24, DHRS7, DHX33, DIP2C, DIPK2A, DKK3, DLC1, DLG5, DLGAP4, DLK1, DLL1, DLL3, DMD, DMTN, DNAAF1, DNAAF3, DNAAF9, DNAJB1, DNAJB5, DNAJC1, DNAJC11, DNAJC12, DNALI1, DNER, DNM1, DNM1L, DNMT3B, DNPH1, DOK4, DPCD, DPF1, DPP6, DPP7, DPPA4, DPYSL2, DPYSL3, DPYSL4, DPYSL5, DRAXIN, DRC4, DRGX, DSP, DST, DSTN, DSTYK, DTD1, DTX4, DTYMK, DUSP1, DUSP11, DUSP4, DUSP6, DUSP8, DYNC1H1, DYNC1I2, DYNC1LI1, DYNC1LI2, DYNC2I2, DYNLL2, DYNLRB1, DYNLT1, EBF1, EBF2, EBF3, ECEL1, ECH1, ECRG4, EDNRB, EEA1, EEF1A1, EEF2, EFEMP1, EFEMP2, EFHC1, EFHD2, EFNA5, EFNB3, EFS, EGFLAM, EGR1, EGR2, EGR3, EIF3E, EIF4B, EIF4G2, EIF5B, ELAPOR1, ELAVL2, ELAVL3, ELAVL4, ELF3, ELFN1, ELL2, ELMO1, ELN, ELOC, EMB, EMC10, EMILIN1, EML1, EML5, EMP1, EMP2, EMX2, ENAH, ENC1, ENO1, ENO2, ENPP2, EPB41, EPB41L1, EPB41L2, EPB41L3, EPC1, EPCAM, EPHA2, EPHB2, EPOR, EPS8, ERBB3, ERC1, ERGIC3, ERP29, ERRFI1, ESYT1, ETFB, ETS1, ETS2, ETV5, EVL, EYA2, EZR, FABP7, FAIM2, FAM107A, FAM110A, FAM13A, FAM219A, FAM219B, FAM222B, FAM53B, FAM53C, FAM89B, FARP1, FBLN1, FBN2, FBN3, FBXL7, FBXO10, FBXO11, FBXO42, FBXO5, FBXO7, FBXW5, FCGRT, FDFT1, FEZ1, FEZF2, FGF19, FGFBP3, FGFR1, FGFR3, FGFRL1, FHDC1, FHL1, FIGN, FKBP10, FKBP1A, FKBP1B, FKBP9, FLNB, FLNC, FMN1, FMNL2, FN1, FNBP1, FNBP1L, FNDC5, FNIP2, FOLR1, FOS, FOSB, FOXA1, FOXA2, FOXD3, FOXF1, FOXJ1, FOXM1, FOXN4, FOXO3, FOXO6, FOXP1, FOXP2, FOXP4, FRMD4A, FRZB, FSCN1, FSTL1, FTH1, FTL, FUCA2, FXYD3, FXYD5, FXYD6, FYN, FZD3, FZD4, FZD5, FZD7, FZD8, G6PC3, GAB2, GABARAPL1, GABBR1, GADD45A, GADD45B, GADD45G, GAL, GALNT10, GALNT11, GAP43, GARNL3, GAS1, GAS7, GASK1B, GATA2, GATA3, GCH1, GDI1, GEM, GET1, GFRA1, GFRA2, GFRA3, GGA1, GGT7, GHITM, GHRL, GINS2, GJA1, GJD3, GKAP1, GLB1, GLCCI1, GLCE, GLI3, GLIS3, GLMP, GLTP, GLUL, GNAO1, GNAQ, GNAS, GNB1, GNB3, GNG2, GNG3, GNG4, GNG5, GNPTAB, GNS, GOLGA4, GOLGA8B, GPC2, GPC3, GPM6A, GPM6B, GPNMB, GPR137B, GPR143, GPX1, GPX4, GRB10, GRIA2, GRIN2D, GRINA, GRK3, GRN, GSE1, GSN, GSTA4, GSTK1, GSTO1, GSTP1, GTF3A, GULP1, GYPC, H2AX, H2AZ1, H2AZ2, H2BC21, H3-3B, H4C3, HADHB, HAND2, HCFC1R1, HCN3, HDAC1, HDAC2, HDGF, HDGFL3, HEBP1, HEBP2, HECTD4, HELLS, HEPACAM2, HERC1, HES1, HES5, HES6, HEXB, HEY1, HID1, HIF3A, HIP1, HK1, HLA-A, HLA-E, HMCN1, HMG20B, HMGA1, HMGA2, HMGB1, HMGB2, HMGB3, HMGCR, HMGCS1, HMGN2, HMGN3, HMX1, HNRNPD, HNRNPF, HNRNPH3, HOMER2, HOMER3, HOXA10, HOXA3, HOXA4, HOXA5, HOXA7, HOXB2, HOXB3, HOXB5, HOXB6, HOXB8, HOXB9, HOXC6, HPS4, HS6ST1, HSBP1, HSD17B2, HSP90B1, HSPA12A, HSPA1A, HSPA1B, HSPA5, HSPB1, HSPB6, HSPG2, HTR2C, HTRA1, ICA1, ICAM1, ID1, ID2, ID3, ID4, IDI1, IER2, IER3, IFI16, IFITM2, IFITM3, IFRD1, IFT22, IFT25, IFT57, IGDCC3, IGDCC4, IGF1, IGF1R, IGF2, IGFBP2, IGFBP4, IGFBP5, IGFBP7, IGLON5, IGSF11, IGSF3, IGSF8, IL11RA, IL17RD, INA, INPP5K, INSC, INSIG1, INSM1, IQSEC1, IRF1, IRF2BP2, IRS1, IRS2, IRX2, ISL1, ISLR, ISYNA1, ITGA6, ITGAV, ITGB1, ITGB5, ITM2B, ITM2C, ITPK1, ITSN1, IVNS1ABP, JAK1, JARID2, JPT1, JUN, JUNB, JUND, JUP, KALRN, KANK2, KAT6A, KAT7, KATNIP, KAZN, KCNH2, KCNH6, KCNJ13, KCNK3, KCNQ2, KDM1A, KDM5B, KDM6B, KHDRBS3, KIAA0408, KIAA0930, KIDINS220, KIF1A, KIF1B, KIF1C, KIF21A, KIF21B, KIF22, KIF26A, KIF3A, KIF3B, KIF3C, KIF5A, KIF5C, KIF9, KIFAP3, KIT, KLC1, KLF10, KLF12, KLF13, KLF2, KLF4, KLF5, KLF6, KLF7, KLHDC8A, KLHDC8B, KLHL24, KLHL29, KMT2A, KMT2E, KMT5B, KPNA2, KRT18, KRT19, KRT8, KRT81, KTN1, L1CAM, LAMA4, LAMA5, LAMB1, LAMB2, LAMC1, LANCL1, LAPTM4A, LCOR, LDB3, LDHA, LDOC1, LEPROT, LGALS1, LGALS3BP, LGI4, LGR4, LHFPL6, LHX1, LHX2, LIFR, LIMA1, LIMD2, LINGO1, LITAF, LLGL2, LMAN1, LMF2, LMNA, LMNB1, LMNB2, LMO4, LMTK3, LONP2, LOXL1, LOXL2, LOXL3, LPAR2, LPAR6, LRATD2, LRBA, LRIG1, LRP1, LRP10, LRP2, LRP5, LRPAP1, LRRC10B, LRRC17, LRRFIP1, LRRN1, LRRN3, LSAMP, LSR, LTBP1, LTBP3, LTBP4, LUM, LYPLA2, LZTFL1, LZTS1, M6PR, MAB21L1, MAB21L2, MACF1, MACROH2A2, MAF, MAF1, MAFF, MAGED2, MAGI1, MAGI3, MAN1A1, MAN2A2, MAP1A, MAP1B, MAP1LC3A, MAP2, MAP2K4, MAP3K11, MAP3K13, MAP4, MAP4K4, MAP6, MAP7D1, MAPK10, MAPK3, MAPK6, MAPK8, MAPK8IP1, MAPK8IP2, MAPKAPK2, MAPRE2, MAPRE3, MAPT, MARCKS, MARCKSL1, MARK1, MARVELD1, MAST2, MATCAP1, MBP, MCAM, MCC, MCF2L, MCM2, MCM7, MDFI, MDGA1, MDH1, MDK, MEF2C, MEGF10, MEGF9, MEIS1, MEIS2, MEIS3, MEST, MET, METRN, METRNL, METTL13, MEX3A, MEX3B, MFAP4, MFGE8, MFHAS1, MGAT5, MGAT5B, MGP, MGRN1, MGST1, MIB1, MICAL1, MID1, MIDEAS, MIDN, MIEN1, MIF, MIMS2, MINDY2, MINK1, MITF, MKI67, MKRN1, MLANA, MLF1, MLLT1, MLLT11, MLPH, MLXIP, MMADHC, MMP11, MMP14, MMP15, MMP17, MMP2, MMP21, MMP23B, MMRN1, MN1, MOAP1, MOB3B, MOCS2, MOXD1, MPC2, MPZ, MRC2, MRFAP1L1, MRPS6, MS4A8, MSI1, MSI2, MSMO1, MSN, MSX1, MSX2, MT-ATP6, MT-ATP8, MT-CO1, MT-CO2, MT-CO3, MT-CYB, MT-ND1, MT-ND2, MT-ND3, MT-ND4, MT-ND4L, MT-ND5, MT-ND6, MTCL2, MTMR4, MTSS2, MTUS1, MUC1, MVB12B, MXRA7, MXRA8, MYADM, MYBL2, MYC, MYCBP2, MYCL, MYH9, MYL12B, MYL9, MYLIP, MYO10, MYO1C, MYO5A, MYO6, MYRF, MYT1, N4BP2L2, NAA20, NAMPT, NAP1L5, NAPB, NARF, NASP, NAV1, NAV2, NAXE, NBEA, NBEAL2, NCAM1, NCAN, NCCRP1, NCDN, NCK2, NCOA1, NCOA6, NCOA7, NCOR2, NCS1, NDFIP1, NDN, NDRG1, NDRG4, NDUFAF3, NDUFB4, NDUFB7, NECAP1, NECTIN2, NECTIN3, NEDD4L, NEDD9, NEFL, NEFM, NEGR1, NELL2, NES, NEU1, NEUROD1, NEUROD4, NEUROG1, NEUROG2, NFASC, NFE2L1, NFIA, NFIB, NFIC, NFIX, NFKBIA, NGFR, NHERF1, NHLH1, NHLH2, NHSL3, NIBAN2, NICOL1, NID1, NID2, NIN, NIPSNAP3A, NKAIN1, NKAIN4, NKX2-2, NKX6-1, NLGN1, NLGN2, NLRP1, NME1, NMNAT2, NMRK2, NOL4L, NOTCH1, NOTCH2, NOTCH3, NOVA1, NOVA2, NPAS4, NPC2, NPDC1, NPM1, NPR2, NPTX2, NPY, NQO1, NR2F2, NR2F6, NR4A1, NR4A2, NR4A3, NRARP, NRBP2, NRCAM, NREP, NRP1, NRP2, NRXN1, NRXN2, NRXN3, NSD3, NSG1, NSG2, NSMF, NT5C2, NTMT1, NTN1, NTN5, NTRK1, NTRK2, NUAK2, NUCB1, NUCKS1, NUDC, NUDT3, NUMBL, NUSAP1, NYNRIN, OAF, OAZ2, OCIAD2, ODC1, OGA, OGN, OLFM1, OLFM2, OLFML2A, OLFML2B, ONECUT2, OS9, OSBP, OSBPL1A, OSBPL9, OTX2, OXA1L, P4HTM, PABPC1, PAFAH1B1, PAFAH1B3, PAG1, PAICS, PAK2, PAK3, PAK5, PALLD, PAM, PAPSS1, PARP6, PARVA, PAX2, PAX3, PAX6, PAX8, PBX1, PBX3, PCBD1, PCBP4, PCDH17, PCDH18, PCDH7, PCGF3, PCLAF, PCLO, PCMT1, PCNA, PCOLCE, PCP4, PCSK1, PCSK1N, PCSK2, PCYOX1, PDE4DIP, PDE8B, PDGFRA, PDGFRB, PDHB, PDIA3, PDIA4, PDIA6, PDLIM4, PDLIM5, PDPK1, PDPN, PDRG1, PDXDC1, PDZD4, PDZRN3, PEA15, PEG10, PELI1, PENK, PERP, PFKM, PFN2, PGAP1, PGAP4, PGM2L1, PHACTR1, PHACTR2, PHB2, PHC2, PHF21B, PHLDA1, PHLDB1, PHOX2A, PHOX2B, PHYHIPL, PIANP, PIAS4, PIERCE1, PIEZO2, PIGT, PIK3R3, PIM1, PIM3, PIP4K2A, PIP4K2B, PIP5K1B, PITPNA, PITPNM1, PITRM1, PJA2, PKD1, PKDCC, PKIA, PKNOX2, PKP4, PLA2G12A, PLAAT3, PLAGL1, PLAT, PLCD4, PLD3, PLEC, PLEKHA1, PLEKHA4, PLEKHA6, PLEKHB1, PLIN2, PLOD1, PLOD3, PLP1, PLP2, PLPP3, PLS3, PLTP, PLXNA1, PLXNA2, PLXNA3, PLXNB1, PLXNB2, PLXNC1, PMEL, PMEPA1, PMP22, PNPLA2, PODXL2, POLR2B, PON2, POSTN, POU2F2, POU3F2, POU3F3, POU4F1, PPFIBP1, PPIB, PPL, PPP1CC, PPP1R14A, PPP1R15A, PPP1R17, PPP1R18, PPP1R9B, PPP2CB, PPP3CB, PQBP1, PRAF2, PRC1, PRDM12, PRDX1, PRDX3, PRDX4, PRDX5, PRDX6, PREPL, PREX1, PRIMA1, PRKACA, PRKACB, PRNP, PROSER1, PROX1, PRPH, PRPS1, PRR12, PRRC2B, PRRT2, PRSS23, PRTG, PRXL2A, PRXL2B, PSAP, PSAT1, PSD3, PSENEN, PSMB4, PSMF1, PTCH1, PTEN, PTGDS, PTGES2, PTGFRN, PTN, PTPRD, PTPRF, PTPRM, PTPRN, PTPRN2, PTPRS, PTPRZ1, PTTG1, PTTG1IP, PTX3, PUM3, PXN, PYGB, QDPR, QKI, QPRT, QSOX2, R3HDM2, RAB11A, RAB11B, RAB11FIP1, RAB26, RAB27A, RAB2A, RAB2B, RAB30, RAB31, RAB36, RAB38, RAB3A, RAB3B, RAB3IP, RAB40B, RAB5C, RAB6A, RAB6B, RAB7A, RAB8B, RABEP1, RABL6, RAD21, RAD50, RAD54L2, RAI1, RAI14, RALA, RALGDS, RAN, RANBP1, RAP1GAP2, RAP2B, RAPGEF1, RAPGEF5, RARRES2, RASD1, RASGRP3, RASSF3, RAX, RBFOX1, RBFOX2, RBFOX3, RBM38, RBM47, RBMS1, RBMS3, RBP1, RBPJ, RBPMS, RCC2, RCN1, RCOR2, REC8, REEP1, REEP2, REEP5, RELN, RERE, RET, REV3L, RFC3, RFLNB, RFX2, RFX4, RFX6, RGMA, RGMB, RGP1, RGS10, RGS11, RGS12, RGS16, RGS2, RGS21, RGS4, RGS5, RHBDD2, RHBDF1, RHOB, RHOBTB3, RHOC, RHOJ, RHOQ, RHOU, RIC1, RIMBP2, RIMS3, RIPOR1, RNF11, RNF150, RNF19A, RNF24, RNF44, ROBO1, ROBO3, ROPN1L, ROR1, RORB, RPAIN, RPL10, RPL11, RPL12, RPL13, RPL13A, RPL14, RPL18A, RPL23A, RPL26, RPL3, RPL31, RPL32, RPL36A, RPL36AL, RPL5, RPL7A, RPLP0, RPLP1, RPRM, RPS12, RPS16, RPS18, RPS23, RPS28, RPS29, RPS3, RPS4X, RPS4Y1, RPS6, RPS6KA2, RPS6KA3, RPS7, RPS8, RRAGD, RRBP1, RRM1, RSPH1, RTL8C, RTN1, RTN3, RTN4, RTN4RL2, RUFY2, RUFY3, RUNX1T1, RUSC1, RUVBL2, S100A10, S100A11, S100A6, S100B, S1PR2, S1PR3, SAMD11, SARAF, SASH1, SAT1, SBK1, SBNO2, SCAMP5, SCAPER, SCARB1, SCARB2, SCD, SCD5, SCG2, SCG3, SCGN, SCN3A, SCN3B, SCN9A, SCNN1A, SCP2, SCRT1, SCRT2, SDC2, SDC3, SDCBP, SDK1, SEC11C, SECISBP2L, SELENOW, SEMA3B, SEMA3C, SEMA3G, SEMA4C, SEMA5A, SEMA6A, SEPTIN10, SEPTIN3, SEPTIN6, SEPTIN7, SEPTIN9, SERF2, SERINC1, SERINC2, SERPINF1, SERPING1, SERPINH1, SERTAD2, SESN3, SESTD1, SET, SETBP1, SEZ6L, SEZ6L2, SFRP1, SFRP2, SFRP5, SFSWAP, SGCB, SGCD, SGCE, SGIP1, SH2D3C, SH3BGRL3, SH3BP2, SH3BP5, SH3GLB1, SH3KBP1, SH3PXD2A, SHANK3, SHC1, SHC2, SHD, SHH, SHISA5, SHOX2, SHROOM3, SIAH2, SIK1, SINHCAF, SIPA1L2, SIRPA, SIX1, SIX3, SIX6, SKAP2, SKOR1, SLC11A2, SLC12A7, SLC13A4, SLC16A10, SLC16A9, SLC1A2, SLC1A3, SLC20A1, SLC22A17, SLC25A13, SLC25A23, SLC25A4, SLC25A5, SLC25A6, SLC29A4, SLC2A1, SLC2A11, SLC2A3, SLC35F1, SLC37A1, SLC38A1, SLC38A11, SLC39A12, SLC39A6, SLC3A2, SLC41A1, SLC4A2, SLC5A6, SLC6A15, SLC6A2, SLC6A8, SLC7A2, SLC7A5, SLC7A6, SLC7A8, SLCO3A1, SLIT2, SLIT3, SLITRK2, SLITRK6, SLK, SMAD2, SMAD3, SMARCA2, SMARCA4, SMARCC1, SMARCC2, SMC4, SMC6, SMDT1, SMS, SNAI2, SNAP25, SNCA, SND1, SNN, SNRPB, SNRPF, SNRPN, SNX12, SNX18, SNX7, SOCS3, SOCS6, SOD1, SORBS2, SORBS3, SORCS1, SORT1, SOSTDC1, SOWAHC, SOX1, SOX10, SOX11, SOX2, SOX4, SOX5, SOX6, SOX8, SOX9, SPAG6, SPAG9, SPARC, SPARCL1, SPATA18, SPATS2, SPATS2L, SPG21, SPINT1, SPINT2, SPMIP6, SPOCK1, SPON1, SPRY1, SPRY2, SPSB1, SPSB4, SPTAN1, SPTBN1, SQLE, SQSTM1, SREBF2, SRF, SRGAP1, SRGAP3, SRRM4, SRSF2, SSBP3, SSR4, SSRP1, SST, ST14, ST18, ST3GAL6, ST6GAL2, ST6GALNAC2, ST8SIA2, STARD10, STARD13, STAT2, STAT3, STAT6, STC2, STIM2, STK32A, STK39, STMN1, STMN2, STMN3, STMN4, STMP1, STOX2, STRA6, STRN4, STT3B, STUB1, STX12, STX1A, STX3, STX7, STXBP1, SUCLG1, SUGP2, SULF1, SULF2, SUN2, SUPT6H, SUSD2, SV2A, SVIL, SWAP70, SYAP1, SYMPK, SYN1, SYNGAP1, SYNGR1, SYNGR2, SYNGR3, SYNPO2, SYP, SYPL1, SYT1, SYT11, SYT12, SYT13, SYT14, SYT4, SYT5, SYT7, TACC1, TACC2, TAGLN2, TAGLN3, TANC2, TAOK1, TAOK3, TAX1BP1, TBC1D16, TBC1D5, TBC1D7, TBCB, TBX2, TBX21, TBX22, TBX3, TCAF1, TCEAL4, TCEAL7, TCF12, TCF25, TCF3, TCF4, TCTN1, TCTN3, TDG, TECR, TENM3, TENT5A, TERF2IP, TES, TEX261, TEX264, TFAP2A, TFAP2B, TFDP2, TFF3, TGFB1I1, TGFBI, TGFBR2, TH, THBS3, THSD7A, THSD7B, THY1, TIMM17B, TIMP2, TIMP3, TIPARP, TJP2, TKT, TLCD3B, TLE1, TLE2, TLE4, TLE5, TLN1, TLX2, TLX3, TM7SF2, TMBIM6, TMC4, TMCC2, TMED10, TMED2, TMED5, TMEFF2, TMEM109, TMEM132A, TMEM145, TMEM14A, TMEM14B, TMEM151B, TMEM158, TMEM164, TMEM176A, TMEM176B, TMEM184B, TMEM205, TMEM214, TMEM231, TMEM245, TMEM47, TMEM59, TMEM59L, TMEM87A, TMEM88, TMEM98, TMOD1, TMOD2, TMPO, TMSB10, TMSB15A, TMSB4X, TMTC2, TMX4, TNC, TNFAIP3, TNFRSF12A, TNFRSF14, TNFRSF19, TNFRSF21, TNKS, TNPO1, TNPO2, TNRC6B, TOB2, TOMM20, TOMM7, TOP2A, TOP2B, TOX, TOX2, TOX3, TP53I11, TP53INP2, TPBG, TPD52, TPI1, TPM1, TPM2, TPP1, TPPP3, TPRN, TPT1, TPX2, TRAF4, TRAK1, TRAK2, TRAM2, TRAPPC1, TRAPPC2L, TRH, TRHDE, TRIB1, TRIB2, TRIM2, TRIM33, TRIM63, TRIO, TRMT9B, TRNP1, TRO, TROAP, TRPM1, TRPM3, TSC22D3, TSHZ1, TSHZ2, TSHZ3, TSKU, TSN, TSPAN10, TSPAN18, TSPAN4, TSPAN7, TSPAN9, TSPYL4, TSTD1, TTC28, TTC3, TTC9B, TTL, TTLL7, TTR, TTYH1, TTYH2, TUB, TUBA1A, TUBA1B, TUBA1C, TUBB, TUBB1, TUBB2A, TUBB2B, TUBB4A, TUBB4B, TUSC3, TXNIP, TYMS, TYR, TYRP1, UACA, UAP1, UAP1L1, UBALD1, UBC, UBE2C, UBE2K, UBE2QL1, UBL3, UBQLN2, UBXN2B, UCHL1, UCP2, UNC119, UNCX, UQCRB, UQCRH, URI1, USP1, USP22, USP36, USP49, USP53, USP9X, UTRN, VAMP2, VANGL2, VASH2, VASN, VASP, VAT1, VAT1L, VCAN, VCL, VDAC2, VEGFA, VEGFB, VEZT, VGF, VIL1, VIM, VIP, VMA22, VMP1, VPS13C, VPS25, VSTM2L, VSX2, VWA5B2, WASF1, WASF2, WBP2, WDFY1, WDFY3, WDR1, WEE1, WFDC2, WFIKKN2, WHRN, WLS, WNK2, WNT2B, WNT4, WNT5A, WNT7B, WSB1, WWTR1, XBP1, XKR7, XPR1, YBX1, YPEL3, YPEL5, YWHAB, YWHAG, YWHAH, YWHAZ, ZBTB18, ZBTB4, ZBTB9, ZC2HC1A, ZC3H13, ZCCHC24, ZEB1, ZEB2, ZFAND5, ZFHX2, ZFHX3, ZFHX4, ZFP36, ZFP36L1, ZFP36L2, ZFTA, ZHX1, ZIC1, ZIC2, ZIC4, ZKSCAN1, ZMIZ1, ZMIZ2, ZMYND10, ZMYND8, ZNF106, ZNF185, ZNF215, ZNF292, ZNF385A, ZNF462, ZNF48, ZNF503, ZNF521, ZNF608, ZNF618, ZNF664, ZNF703, ZNF704, ZNF711, ZNF91, ZNRF1, ZSWIM5, ZSWIM6, ZWINT, ZYG11B, ZYX
Column: mmc3.xlsx-ectoderm-Unnamed_0
Caption: into 17 cell types (Figure 1C) and annotated using typical cell-specific markers (Figure S1B; **Table S2**)  Table S2. Markers for cell annotation, related to Figures 1 and 2

Paper: PMC10724075 (part 3 of 5)
